Paper: PMC8988423
Gene lists read by software from the paper's tables and supplementary files (Rummagene). Names were converted to human gene symbols, whatever the organism studied; row order is not kept.

Column: 13048_2022_Article_976.nxml--Unnamed_0
Caption: of 22.5 was hospitalized due to secondary amenorrhea and infertility. Having been married for **1**  Laboratory test for hormonal profileFSHLHE2AMHTPPRLFT3FT4TSHAFC (2–12 mm)
Genes (6): AMH, BRD2, OCA2, PLOD1, PRL, TBXT
